Paper: PMC9588768
Gene lists read by software from the paper's tables and supplementary files (Rummagene). Names were converted to human gene symbols, whatever the organism studied; row order is not kept.

Column: 41392_2022_1199_MOESM2_ESM.xlsx-Sheet1-Supplementary_table_1_Information_of_primers
Caption: USA, according to the manufacturer’s instructions. The primers used are listed in Supplementary Table **1**  Supplementary table 1
Genes (35): CCL20 CSF1 CSNK2B DAG1 EGR1 F3 FA2H FOS FOXC2 GAPDH HES2 HEY1 HOXA4 IL1R1 IL20RA IL6 IL7R MEF2A NFE2L2 NSD1 SNAI1 SNAI2 TCF7 TCF7L2 TIPE1 TNFAIP2 TNFRSF14 TNFRSF6B TNFRSF9 TNFSF12 TNFSF15 TNFSF9 VDR ZBTB7B ZNF148
